Gene lists read by software from the paper's tables and supplementary files (Rummagene). Names were converted to human gene symbols, whatever the organism studied; row order is not kept.

Genes (86): ALCAM ANGPTL4 ANPEP AXL AZU1 CASP3 CCL15 CCL16 CCL2 CCL24 CD163 CD93 CDH5 CHI3L1 CHIT1 CNTN1 COL1A1 CPA1 CPB1 CRP CSTB CTSD CTSZ CXCL16 DLK1 EGFR EPHB4 FABP4 FAS FASLG FER FGF23 GDF15 GP6 GRN HAVCR1 HP HSPG2 ICAM1 ICAM2 IGFBP1 IGFBP7 IL17RA IL1R1 IL1R2 IL6 IL6R ITGB2 KLK6 LPA LTBR MB MEPE MMP2 MMP3 MMP9 MPO PCSK9 PECAM1 PGLYRP1 PI3 PLAUR PON3 PRTN3 RARRES2 RETN SCGB3A2 SELE SELP SFTPD SPON1 SPP1 TF TFF3 TFPI TIMP1 TIMP4 TNF TNFRSF10C TNFRSF11B TNFRSF14 TNFRSF1A TNFRSF1B TNFSF13B TREML2 TRRAP
Column: pmed.1005265.s007.xlsx-Table_A-Table_A_Information_of_117_proteins

Genes (87): ALCAM ANGPTL4 ANPEP APOB AXL AZU1 CASP3 CCL15 CCL16 CCL2 CCL24 CD163 CD93 CDH5 CHI3L1 CHIT1 CNTN1 COL1A1 CPA1 CPB1 CRP CSTB CTSD CTSZ CXCL16 DLK1 EGFR EPHB4 FABP4 FAS FASLG FER FGF23 GDF15 GP6 GRN HAVCR1 HP HSPG2 ICAM1 ICAM2 IGFBP1 IGFBP7 IL17RA IL1R1 IL1R2 IL6 IL6R ITGB2 KLK6 LPA LTBR MB MEPE MMP2 MMP3 MMP9 MPO PCSK9 PECAM1 PGLYRP1 PI3 PLAUR PON3 PRTN3 RARRES2 RETN SCGB3A2 SELE SELP SFTPD SPON1 SPP1 TF TFF3 TFPI TIMP1 TIMP4 TNF TNFRSF10C TNFRSF11B TNFRSF14 TNFRSF1A TNFRSF1B TNFSF13B TREML2 TRRAP
Column: pmed.1005265.s007.xlsx-Table_D-Table_D_LASSO_effect_sizes_and_selected_chances_of_117_proteins_for_subclinical_atherosclerosis_progression

Genes (24): ALCAM ANGPTL4 AXL CCL2 CCL24 CNTN1 CPB1 CRP CTSD FAS HP ICAM2 IGFBP7 KLK6 MEPE MMP3 PON3 RARRES2 TF TFPI TIMP4 TNFRSF11B TNFRSF1B TNFSF13B
Column: pmed.1005265.s007.xlsx-Table_E-Table_E_Associations_between_proteins_and_subclinical_atherosclerosis_progression; pmed.1005265.s008.docx-4-Protein; pmed.1005265.s009.docx-4-Protein

Genes (15): ANGPTL4 CCL24 CPB1 CRP CTSD FASLG HAVCR1 IGFBP7 KLK6 MEPE PON3 TFPI TNFRSF11B TNFRSF1B TNFSF13B
Column: pmed.1005265.s007.xlsx-Table_G-Table_G_Formulas_for_the_SA_ProtRSs; pmed.1005265.s008.docx-2-Proteins; pmed.1005265.s008.docx-6-Proteins; pmed.1005265.s009.docx-2-Proteins; pmed.1005265.s009.docx-6-Proteins

Genes (13): ANGPTL4 CCL24 CPB1 CRP CTSD IGFBP7 KLK6 MEPE PON3 TFPI TNFRSF11B TNFRSF1B TNFSF13B
Column: pmed.1005265.s007.xlsx-Table_K-Table_K_Causal_relationships_of_proteins_with_cardiovascular_disease-related_traits_by_phenome-wide_Mendelian_randomization

Genes (19): ANGPTL4 CCL24 CPB1 CRP CTSD CXCL8 IGFBP7 IL1B INS KLK6 LEP LGALS4 MEPE PON3 TFPI TFRC TNFRSF11B TNFRSF1B TNFSF13B
Column: pmed.1005265.s007.xlsx-Table_K-Unnamed_1

Paper: PMC13682661
